Paper: PMC5612723
Gene lists read by software from the paper's tables and supplementary files (Rummagene). Names were converted to human gene symbols, whatever the organism studied; row order is not kept.

Column: pone.0185409.s003.xlsx-Sheet1-9_celegans
Caption: The 198 significant genes (9.6% of input) (complete list in **S3 Data**)  Excel file of the 198 significantly correlated genes.(XLSX)  Click here for additional data file
Genes (60): AIP ARID2 ARNT2 ARRB1 BCOR BNC2 CCNC CCNH CDK7 E2F5 EED EYA3 EZH2 GRHL3 HDAC2 ILF2 ING3 KAT8 KDM2B KLF5 LMCD1 MAFK MED12 MED23 MED4 MIER3 MMS19 MNAT1 MYEF2 NAB2 NME1-NME2 NR4A3 PBRM1 PFDN5 PSMC3 RBL2 RBM14 REXO4 RUVBL1 SETD3 SETDB1 SMARCAD1 SMARCE1 SNAPC4 SOX6 SSBP3 ST18 TBP TCF25 TDRD3 TFDP3 TSG101 TULP3 UBE2B UBE2L3 WDHD1 WDR5 XRCC6 ZEB2 ZMYND11

Column: pone.0185409.s003.xlsx-Sheet1-8_celegans
Caption: The 198 significant genes (9.6% of input) (complete list in **S3 Data**)  Excel file of the 198 significantly correlated genes.(XLSX)  Click here for additional data file
Genes (22): AK6 ATOH1 ATOH7 CDK8 CEBPG HDAC8 HMG20B HNF1A HSF4 INSM2 KDM1B MSX2 MXI1 NFIX PCBD2 PMS1 PSIP1 SUB1 TCF4 YBX3 ZNF236 ZNF827

Column: pone.0185409.s003.xlsx-Sheet1-7_celegans
Caption: The 198 significant genes (9.6% of input) (complete list in **S3 Data**)  Excel file of the 198 significantly correlated genes.(XLSX)  Click here for additional data file
Genes (14): ASCL5 BLM EBF4 ERCC2 FOXB2 FOXD4L5 HOXD1 MEF2C PHF8 SF1 SUMO1 TCF7L2 ZFAT ZNF710

Column: pone.0185409.s003.xlsx-Sheet1-8_dmelanog
Caption: The 198 significant genes (9.6% of input) (complete list in **S3 Data**)  Excel file of the 198 significantly correlated genes.(XLSX)  Click here for additional data file
Genes (25): ATXN7L3 BIRC2 BRD8 CDYL ESRRG FOXN3 ING2 KAT7 KCTD1 LOXL2 LZTS1 MED16 MED24 MLX MSL3 PAX7 PHF12 RNF10 SCMH1 SIRT2 SUFU TADA3 UBE3A VGLL2 ZMYND8

Column: pone.0185409.s003.xlsx-Sheet1-7_dmelanog
Caption: The 198 significant genes (9.6% of input) (complete list in **S3 Data**)  Excel file of the 198 significantly correlated genes.(XLSX)  Click here for additional data file
Genes (21): CASZ1 CBX8 EHMT2 EWSR1 FOXP1 HAND2 HOXD3 MNX1 NEUROG3 RFXANK SMAD3 SOX9 SUPT3H SUV39H2 TAF6 TBL1Y TCEA2 TCF20 TOB1 USF2 ZXDC

Column: pone.0185409.s003.xlsx-Sheet1-6_trubripes
Caption: The 198 significant genes (9.6% of input) (complete list in **S3 Data**)  Excel file of the 198 significantly correlated genes.(XLSX)  Click here for additional data file
Genes (48): ACTL6A ATXN7L3 BRD8 C1D CITED4 CTBP1 DNMT1 EHMT1 ERG GTF3A HMGA2 ING2 KAT7 KCTD1 LHX6 LZTS1 MAGED1 MED16 MIER1 MLX NFKBIZ NSD1 PHF12 PIAS2 PKNOX1 PNRC2 RARA RBBP8 RBPJ REL RUNX1 SCMH1 SETD7 STAT3 SUFU TBL1XR1 TCEA1 TSHZ2 TULP1 UBE3A VGLL2 WDR77 ZBTB14 ZBTB16 ZBTB35 ZNF384 ZNF687 ZNF711

Column: pone.0185409.s001.xlsx-Sheet1-human_name; pone.0185409.s002.xlsx-Sheet1-gene
Caption: and Caenorhabditis genomes (see Methods for details) and their DF values calculated (lists in **S1**)  Excel file of original data for all genes in the analysis.(XLSX)  Click here for additional data file
Genes (2069): ABL1 ABRA ABT1 ACTL6A ACTL6B ADNP ADNP2 ADRB2 AEBP1 AEBP2 AFF1 AFF2 AFF3 AFF4 AGO2 AHR AHRR AIP AIRE AJUBA AK6 ALX1 ALX3 ALX4 ANHX ANKRD1 ANKRD30A APBB1 APEX1 AR ARGFX ARHGAP35 ARID1A ARID1B ARID2 ARID3A ARID3B ARID3C ARID4A ARID4B ARID5A ARID5B ARL2BP ARNT ARNT2 ARRB1 ARX ASCL1 ASCL2 ASCL3 ASCL4 ASCL5 ASH1L ASH2L ASXL1 ATF1 ATF2 ATF3 ATF4 ATF5 ATF6 ATF6B ATF7 ATF7IP ATN1 ATOH1 ATOH7 ATOH8 ATXN7L3 BACH1 BACH2 BANP BARHL1 BARHL2 BARX1 BARX2 BASP1 BATF BATF2 BATF3 BAZ1A BAZ1B BAZ2A BAZ2B BBX BCL10 BCL11A BCL11B BCL3 BCL6 BCL6B BCL9L BCLAF1 BCOR BDP1 BHLHA15 BHLHA9 BHLHE22 BHLHE23 BHLHE40 BHLHE41 BIRC2 BLM BLZF1 BMAL1 BMAL2 BMI1 BNC1 BNC2 BORCS8-MEF2B BPTF BRCA1 BRCA2 BRD2 BRD3 BRD4 BRD7 BRD8 BRDT BRF2 BRIP1 BRPF1 BRWD1 BSX BTAF1 BTF3 BTG1 C1D C1QBP CALCOCO1 CALR CAMTA1 CAMTA2 CAPN15 CARF CARHSP1 CARM1 CASZ1 CAVIN1 CBFA2T2 CBFA2T3 CBFB CBL CBX2 CBX3 CBX4 CBX5 CBX6 CBX7 CBX8 CCAR1 CCDC169-SOHLH2 CCDC59 CCNA2 CCNC CCNE1 CCNH CCNT1 CD3D CDC5L CDIP1 CDK2 CDK7 CDK8 CDK9 CDX1 CDX2 CDX4 CDY1B CDY2B CDYL CEBPA CEBPB CEBPD CEBPE CEBPG CEBPZ CECR2 CENPB CENPF CERS3 CERS4 CERS5 CERS6 CHAF1B CHD1 CHD2 CHD3 CHD4 CHD6 CHD7 CHD8 CHD9 CIC CIITA CIRSR CITED1 CITED2 CITED4 CIZ1 CLOCK CNBP CNOT1 CNOT2 CNOT3 CNOT6 COPS2 COPS5 CREB1 CREB3 CREB3L1 CREB3L2 CREB3L3 CREB3L4 CREB5 CREBBP CREBL2 CREBZF CREG1 CREM CRK CRTC1 CRX CRY1 CRYM CSDC2 CSDE1 CTBP1 CTBP2 CTCF CTCFL CTNNB1 CTR9 CUX1 CUX2 CXXC1 DACH2 DAXX DBP DBX1 DBX2 DCC DDIT3 DDX17 DDX20 DDX5 DDX54 DEAF1 DEK DLX1 DLX2 DLX3 DLX4 DLX5 DLX6 DMAP1 DMBX1 DMRT1 DMRT2 DMRT3 DMRTA1 DMRTA2 DMRTB1 DMRTC2 DMTF1 DNAJC1 DNAJC2 DNMT1 DNMT3B DOT1L DPF2 DPRX DR1 DRAP1 DRGX DTX1 DUX4 DUXA DYRK1B E2F1 E2F2 E2F3 E2F4 E2F5 E2F6 E2F7 E2F8 E4F1 EBF1 EBF2 EBF3 EBF4 ECD EDF1 EED EGR1 EGR2 EGR3 EGR4 EHF EHMT1 EHMT2 EID1 EID2 ELF1 ELF2 ELF3 ELF4 ELF5 ELK1 ELK3 ELK4 ELOB ELP1 ELP2 EMX1 EMX2 EN1 EN2 ENO1 ENY2 EOMES EP300 EP400 EPAS1 EPC1 EPC2 ERBB2 ERBB4 ERCC2 ERCC3 ERF ERG ESR1 ESR2 ESRRA ESRRB ESRRG ESX1 ETS1 ETS2 ETV1 ETV2 ETV3 ETV3L ETV4 ETV5 ETV6 ETV7 EVX1 EVX2 EWSR1 EYA1 EYA2 EYA3 EZH1 EZH2 FERD3L FEV FEZF1 FEZF2 FHL2 FHL5 FIGLA FIZ1 FLI1 FLNA FOS FOSB FOSL1 FOSL2 FOXA1 FOXA2 FOXA3 FOXB1 FOXB2 FOXC1 FOXC2 FOXD1 FOXD2 FOXD3 FOXD4 FOXD4L1 FOXD4L3 FOXD4L4 FOXD4L5 FOXE1 FOXE3 FOXF1 FOXF2 FOXG1 FOXH1 FOXI1 FOXI2 FOXJ1 FOXJ2 FOXJ3 FOXK1 FOXK2 FOXL1 FOXL2 FOXM1 FOXN1 FOXN2 FOXN3 FOXN4 FOXO1 FOXO3 FOXO4 FOXO6 FOXP1 FOXP2 FOXP3 FOXP4 FOXQ1 FOXR1 FOXR2 FOXS1 FUBP1 GABPA GABPB1 GATA1 GATA2 GATA3 GATA4 GATA5 GATA6 GATAD2A GATAD2B GBX1 GBX2 GCFC2 GCM1 GCM2 GFI1 GFI1B GLI1 GLI2 GLI3 GLI4 GLIS1 GLIS2 GLIS3 GLMP GMEB1 GMEB2 GMNN GON4L GPS2 GRHL1 GRHL2 GRHL3 GRIP1 GSC GSC2 GSX1 GSX2 GTF2A1 GTF2A1L GTF2A2 GTF2F1 GTF2I GTF2IRD1 GTF2IRD2 GTF2IRD2B GTF3A GZF1 HABP4 HAND1 HAND2 HBP1 HCFC1 HCFC2 HDAC1 HDAC10 HDAC11 HDAC2 HDAC3 HDAC4 HDAC5 HDAC6 HDAC7 HDAC8 HDAC9 HDGF HDX HELT HELZ2 HES1 HES2 HES3 HES4 HES5 HES6 HES7 HESX1 HEY1 HEY2 HEYL HHEX HIC1 HIC2 HIF1A HIF3A HINFP HIPK1 HIPK2 HIPK3 HIRA HIVEP1 HIVEP2 HIVEP3 HLF HLTF HLX HMBOX1 HMG20A HMG20B HMGA1 HMGA2 HMGB1 HMGB2 HMGB3 HMGB4 HMGN3 HMGXB3 HMGXB4 HMX1 HMX2 HMX3 HNF1A HNF4A HNF4G HNRNPD HOMEZ HOXA1 HOXA10 HOXA11 HOXA13 HOXA2 HOXA3 HOXA4 HOXA5 HOXA6 HOXA7 HOXA9 HOXB1 HOXB13 HOXB2 HOXB3 HOXB4 HOXB5 HOXB6 HOXB7 HOXB8 HOXB9 HOXC10 HOXC11 HOXC12 HOXC13 HOXC4 HOXC5 HOXC6 HOXC8 HOXC9 HOXD1 HOXD10 HOXD11 HOXD12 HOXD13 HOXD3 HOXD4 HOXD8 HOXD9 HR HSBP1 HSF1 HSF2 HSF4 HSF5 HSFX1 HSFX2 HSFY1 HSFY2 HTATIP2 ID1 ID2 ID3 ID4 IFI16 IFNB1 IKZF1 IKZF2 IKZF3 IKZF4 IKZF5 IL16 IL31RA ILF2 ING1 ING2 ING3 ING4 ING5 INSM1 INSM2 INSR IRF1 IRF2 IRF3 IRF4 IRF5 IRF6 IRF7 IRF8 IRF9 IRX1 IRX2 IRX3 IRX4 IRX5 IRX6 ISL1 ISL2 ISX ITGB3BP JAK2 JARID2 JAZF1 JDP2 JMY JUN JUNB JUND JUP KAT2A KAT2B KAT5 KAT6A KAT6B KAT7 KAT8 KCNIP3 KCTD1 KDM1A KDM1B KDM2A KDM2B KDM4A KDM4C KDM5A KDM5B KDM5C KDM5D KLF1 KLF10 KLF11 KLF12 KLF13 KLF14 KLF15 KLF16 KLF17 KLF2 KLF3 KLF4 KLF5 KLF6 KLF7 KLF8 KLF9 KMT2A KMT2B KMT2C KMT2D KMT2E KMT5A KRABD5 L3MBTL1 L3MBTL2 L3MBTL4 LBX1 LBX2 LCOR LCORL LDB1 LEF1 LEUTX LHX2 LHX3 LHX4 LHX5 LHX6 LHX8 LHX9 LIMD1 LIN28A LIN28B LIN54 LITAF LMCD1 LMO1 LMX1A LMX1B LOXL2 LPIN2 LYL1 LZTR1 LZTS1 MAEL MAF MAFA MAFB MAFF MAFG MAFK MAGED1 MAK MAML1 MAML2 MAML3 MAP3K10 MAPK8IP1 MAX MAZ MBD1 MBD2 MBD3 MBD4 MDFI MDM2 MDM4 MECOM MECP2 MED1 MED10 MED12 MED13 MED14 MED15 MED16 MED17 MED20 MED21 MED23 MED24 MED25 MED26 MED27 MED30 MED31 MED4 MED6 MED7 MEF2A MEF2B MEF2C MEF2D MEIOSIN MEIS1 MEIS2 MEIS3 MEN1 MEOX1 MEOX2 MESP1 MESP2 MGA MIER1 MIER3 MITF MIXL1 MKX MLLT1 MLLT10 MLX MLXIP MLXIPL MMS19 MNAT1 MNDA MNT MNX1 MRTFA MRTFB MSC MSGN1 MSL3 MSX1 MSX2 MTA1 MTA2 MTA3 MTDH MTF1 MTF2 MXD1 MXD3 MXD4 MXI1 MYB MYBBP1A MYBL1 MYBL2 MYC MYCBP MYCL MYCN MYEF2 MYF5 MYF6 MYNN MYOCD MYOD1 MYOG MYRF MYRFL MYSM1 MYT1 MYT1L MZF1 NAB1 NAB2 NACA NACA2 NANOG NCOA1 NCOA2 NCOA3 NCOA4 NCOA6 NCOA7 NCOR1 NCOR2 NEDD8 NELFB NEUROD1 NEUROD2 NEUROD4 NEUROD6 NEUROG1 NEUROG2 NEUROG3 NFAT5 NFATC1 NFATC2 NFATC3 NFATC4 NFE2 NFE2L1 NFE2L2 NFE2L3 NFIA NFIB NFIC NFIL3 NFIX NFKB1 NFKB2 NFKBIA NFKBIB NFKBIZ NFRKB NFX1 NFXL1 NFYA NFYB NFYC NHLH1 NHLH2 NKRF NKX1-1 NKX1-2 NKX2-1 NKX2-2 NKX2-3 NKX2-4 NKX2-5 NKX2-6 NKX2-8 NKX3-1 NKX3-2 NKX6-1 NKX6-2 NKX6-3 NLK NME1-NME2 NOBOX NOC2L NOCT NONO NOTO NPAS1 NPAS2 NPAS4 NPAT NPM1 NPM2 NR0B1 NR0B2 NR1D1 NR1D2 NR1H2 NR1H3 NR1H4 NR1I2 NR1I3 NR2C1 NR2C2 NR2E1 NR2F1 NR2F2 NR2F6 NR3C1 NR3C2 NR4A1 NR4A2 NR4A3 NR5A1 NR5A2 NR6A1 NRBF2 NRF1 NRIP1 NRL NSD1 NSD2 NSD3 NUP62 OLIG1 OLIG2 OLIG3 ONECUT1 ONECUT2 ONECUT3 ORC2 OSR1 OSR2 OTP OTX1 OTX2 OVOL1 OVOL2 OVOL3 PA2G4 PARP1 PATZ1 PAWR PAX1 PAX2 PAX3 PAX4 PAX5 PAX6 PAX7 PAX8 PAX9 PAXBP1 PBRM1 PBX1 PBX2 PBX3 PBX4 PBXIP1 PCBD1 PCBD2 PCGF1 PCGF3 PCGF5 PCGF6 PDLIM1 PDX1 PEG3 PEX14 PEX2 PFDN5 PGR PHF1 PHF12 PHF19 PHF2 PHF20 PHF5A PHF8 PHIP PHOX2A PHOX2B PIAS1 PIAS2 PIAS3 PIAS4 PIR PITX1 PITX2 PITX3 PKNOX1 PKNOX2 PLAG1 PLAGL1 PLAGL2 PLRG1 PMF1 PML PMS1 PNRC1 PNRC2 POLR2A POLR3C POLR3F POU1F1 POU2AF1 POU2F1 POU2F2 POU2F3 POU3F1 POU3F2 POU3F3 POU3F4 POU4F1 POU4F2 POU4F3 POU5F1 POU5F1B POU5F2 POU6F1 POU6F2 PPARA PPARD PPARG PPARGC1A PPARGC1B PPP1R13L PPRC1 PQBP1 PRDM1 PRDM10 PRDM12 PRDM13 PRDM14 PRDM15 PRDM16 PRDM2 PRDM4 PRDM5 PRDM6 PRDM7 PRDM8 PRDM9 PREB PRKDC PRMT2 PROP1 PROX1 PROX2 PRPF6 PRRX1 PRRX2 PSIP1 PSMC3 PSMC3IP PSMD9 PSPC1 PTF1A PTTG1 PUF60 PURA PURB PYGO2 RAD21 RAN RARA RARB RARG RAX RAX2 RB1 RBAK RBBP4 RBBP5 RBBP7 RBBP8 RBFOX2 RBL1 RBL2 RBM14 RBM39 RBPJ RBPJL RBPMS RCOR1 RCOR2 RCOR3 REL RELA RELB REPIN1 RERE REST REXO4 RFC1 RFX1 RFX2 RFX3 RFX4 RFX5 RFX6 RFX7 RFX8 RFXANK RFXAP RHOA RHOXF1 RHOXF2 RHOXF2B RING1 RIPK3 RLF RLIM RNF10 RNF111 RNF138 RNF14 RNF141 RNF2 RNF20 RNF4 RNF6 RORA RORB RORC RREB1 RRN3 RSF1 RUNX1 RUNX2 RUNX3 RUVBL1 RUVBL2 RXRA RXRB RXRG RYBP SAFB SAFB2 SALL1 SALL2 SALL3 SALL4 SAP130 SAP18 SAP30 SATB1 SATB2 SCAI SCAND1 SCMH1 SCRT1 SCRT2 SCX SERTAD2 SETD2 SETD3 SETD7 SETDB1 SETDB2 SF1 SFMBT1 SFPQ SHOX SHOX2 SIAH2 SIM1 SIM2 SIN3A SIN3B SIRT2 SIRT7 SIX1 SIX2 SIX3 SIX4 SIX5 SIX6 SKI SKIL SKOR1 SKOR2 SLC2A4RG SMAD1 SMAD2 SMAD3 SMAD4 SMAD5 SMAD6 SMAD7 SMAD9 SMARCA1 SMARCA2 SMARCA4 SMARCA5 SMARCAD1 SMARCB1 SMARCC1 SMARCC2 SMARCD1 SMARCD2 SMARCD3 SMARCE1 SMYD1 SNAI1 SNAI2 SNAI3 SNAPC4 SND1 SNIP1 SNW1 SOHLH1 SOHLH2 SOX1 SOX10 SOX11 SOX12 SOX13 SOX14 SOX15 SOX17 SOX18 SOX2 SOX21 SOX3 SOX30 SOX4 SOX5 SOX6 SOX7 SOX8 SOX9 SP1 SP100 SP110 SP140 SP140L SP2 SP3 SP4 SP5 SP6 SP7 SP8 SP9 SPDEF SPEN SPI1 SPIB SPIC SPZ1 SRA1 SRCAP SREBF1 SREBF2 SRF SRSF2 SRY SSBP2 SSBP3 SSRP1 SSX1 SSX3 SSX5 SSX7 ST18 STAT1 STAT2 STAT3 STAT4 STAT5A STAT5B STAT6 SUB1 SUFU SUMO1 SUPT3H SUPT4H1 SUPT5H SUPT6H SUPT7L SUV39H1 SUV39H2 SUZ12 TADA1 TADA2B TADA3 TAF1 TAF10 TAF11 TAF12 TAF1A TAF1C TAF1D TAF1L TAF4 TAF4B TAF5 TAF5L TAF6 TAF6L TAF7 TAF7L TAF9B TAL1 TAL2 TBC1D26 TBL1X TBL1XR1 TBL1Y TBP TBPL1 TBR1 TBX1 TBX10 TBX15 TBX18 TBX19 TBX2 TBX20 TBX21 TBX22 TBX3 TBX4 TBX5 TBX6 TBXT TCEA1 TCEA2 TCERG1 TCF12 TCF15 TCF19 TCF20 TCF21 TCF23 TCF24 TCF25 TCF3 TCF4 TCF7 TCF7L1 TCF7L2 TCFL5 TDP2 TDRD3 TEAD1 TEAD2 TEAD3 TEAD4 TEF TERB1 TERF1 TERF2 TFAM TFAP2A TFAP2B TFAP2C TFAP2D TFAP2E TFAP4 TFCP2 TFCP2L1 TFDP1 TFDP2 TFDP3 TFE3 TFEB TFEC TGFB1 TGFB1I1 TGIF1 TGIF2 TGIF2LX TGIF2LY TGS1 THAP1 THAP10 THAP11 THAP12 THAP2 THAP3 THAP4 THAP5 THAP6 THAP7 THAP8 THAP9 THRA THRAP3 THRB TLE1 TLE2 TLE4 TLE5 TLX1 TLX2 TLX3 TMF1 TOB1 TONSL TOPORS TOX TOX2 TOX3 TOX4 TP53 TP63 TP73 TPRX1 TRAF6 TRAK1 TRERF1 TRIB3 TRIM11 TRIM16 TRIM22 TRIM24 TRIM25 TRIM27 TRIM28 TRIM29 TRIM32 TRIM33 TRIP11 TRIP4 TRIP6 TRPS1 TRRAP TSC22D1 TSC22D2 TSC22D3 TSC22D4 TSG101 TSHZ1 TSHZ2 TSHZ3 TTF1 TTF2 TUB TULP1 TULP2 TULP3 TULP4 TWIST1 TWIST2 TXNIP UBE2B UBE2I UBE2L3 UBE3A UBP1 UBTF UIMC1 UNCX URI1 USF1 USF2 USF3 USP16 USP21 USP22 UTF1 VAX1 VAX2 VDR VENTX VEZF1 VGLL1 VGLL2 VGLL4 VHL VPS25 VPS72 VSX1 VSX2 WDHD1 WDR5 WDR77 WIZ WNT3A WNT4 WT1 WTIP WWC1 WWP1 WWTR1 XBP1 XRCC6 YAF2 YAP1 YBX1 YBX2 YBX3 YEATS2 YEATS4 YWHAB YY1 YY2 ZBED1 ZBED2 ZBED3 ZBED4 ZBED6 ZBTB1 ZBTB11 ZBTB12 ZBTB14 ZBTB16 ZBTB17 ZBTB18 ZBTB2 ZBTB20 ZBTB21 ZBTB24 ZBTB25 ZBTB26 ZBTB3 ZBTB32 ZBTB34 ZBTB35 ZBTB37 ZBTB38 ZBTB39 ZBTB4 ZBTB40 ZBTB41 ZBTB42 ZBTB43 ZBTB44 ZBTB45 ZBTB47 ZBTB48 ZBTB49 ZBTB6 ZBTB7A ZBTB7B ZBTB7C ZBTB8A ZBTB8B ZEB1 ZEB2 ZFAT ZFHX2 ZFHX3 ZFHX4 ZFP1 ZFP14 ZFP2 ZFP28 ZFP3 ZFP30 ZFP36L1 ZFP36L2 ZFP37 ZFP41 ZFP42 ZFP57 ZFP62 ZFP64 ZFP69 ZFP69B ZFP82 ZFP90 ZFP91 ZFP92 ZFPM1 ZFPM2 ZFX ZFY ZGLP1 ZHX1 ZHX2 ZHX3 ZIC1 ZIC2 ZIC3 ZIC4 ZIC5 ZIK1 ZIM2 ZIM3 ZKSCAN1 ZKSCAN2 ZKSCAN3 ZKSCAN4 ZKSCAN5 ZKSCAN7 ZKSCAN8 ZMIZ1 ZMIZ2 ZMYM2 ZMYND11 ZMYND8 ZNF10 ZNF100 ZNF101 ZNF107 ZNF112 ZNF114 ZNF117 ZNF12 ZNF121 ZNF124 ZNF132 ZNF133 ZNF134 ZNF135 ZNF136 ZNF138 ZNF14 ZNF140 ZNF141 ZNF142 ZNF143 ZNF146 ZNF148 ZNF154 ZNF155 ZNF157 ZNF16 ZNF160 ZNF165 ZNF169 ZNF17 ZNF174 ZNF175 ZNF177 ZNF18 ZNF180 ZNF181 ZNF182 ZNF184 ZNF189 ZNF19 ZNF195 ZNF197 ZNF20 ZNF200 ZNF202 ZNF205 ZNF208 ZNF211 ZNF212 ZNF213 ZNF214 ZNF215 ZNF217 ZNF219 ZNF22 ZNF221 ZNF222 ZNF223 ZNF224 ZNF225 ZNF226 ZNF227 ZNF23 ZNF230 ZNF232 ZNF233 ZNF234 ZNF235 ZNF236 ZNF239 ZNF24 ZNF248 ZNF25 ZNF250 ZNF251 ZNF253 ZNF254 ZNF256 ZNF257 ZNF26 ZNF260 ZNF263 ZNF264 ZNF266 ZNF267 ZNF268 ZNF273 ZNF274 ZNF275 ZNF276 ZNF28 ZNF281 ZNF282 ZNF283 ZNF284 ZNF285 ZNF286A ZNF287 ZNF292 ZNF296 ZNF3 ZNF30 ZNF300 ZNF302 ZNF304 ZNF311 ZNF317 ZNF319 ZNF32 ZNF320 ZNF322 ZNF324 ZNF324B ZNF329 ZNF331 ZNF333 ZNF334 ZNF335 ZNF337 ZNF33A ZNF33B ZNF34 ZNF341 ZNF343 ZNF345 ZNF347 ZNF35 ZNF350 ZNF354A ZNF354B ZNF354C ZNF358 ZNF362 ZNF366 ZNF367 ZNF37A ZNF382 ZNF383 ZNF384 ZNF391 ZNF394 ZNF396 ZNF397 ZNF398 ZNF404 ZNF407 ZNF408 ZNF41 ZNF410 ZNF415 ZNF416 ZNF417 ZNF418 ZNF419 ZNF420 ZNF423 ZNF425 ZNF426 ZNF429 ZNF43 ZNF430 ZNF431 ZNF432 ZNF433 ZNF436 ZNF439 ZNF44 ZNF440 ZNF441 ZNF442 ZNF443 ZNF444 ZNF445 ZNF446 ZNF449 ZNF45 ZNF454 ZNF460 ZNF461 ZNF467 ZNF468 ZNF469 ZNF470 ZNF471 ZNF473 ZNF479 ZNF48 ZNF480 ZNF483 ZNF484 ZNF485 ZNF486 ZNF487 ZNF488 ZNF490 ZNF491 ZNF492 ZNF493 ZNF496 ZNF497 ZNF500 ZNF501 ZNF502 ZNF506 ZNF507 ZNF510 ZNF512 ZNF512B ZNF513 ZNF514 ZNF516 ZNF517 ZNF519 ZNF521 ZNF524 ZNF525 ZNF526 ZNF527 ZNF528 ZNF529 ZNF530 ZNF532 ZNF534 ZNF536 ZNF540 ZNF541 ZNF543 ZNF544 ZNF546 ZNF547 ZNF548 ZNF549 ZNF550 ZNF551 ZNF552 ZNF554 ZNF555 ZNF556 ZNF557 ZNF558 ZNF559 ZNF559-ZNF177 ZNF560 ZNF561 ZNF562 ZNF563 ZNF564 ZNF565 ZNF566 ZNF567 ZNF568 ZNF569 ZNF57 ZNF570 ZNF571 ZNF572 ZNF573 ZNF574 ZNF575 ZNF576 ZNF577 ZNF578 ZNF579 ZNF580 ZNF581 ZNF582 ZNF583 ZNF584 ZNF585A ZNF585B ZNF586 ZNF587 ZNF587B ZNF589 ZNF593 ZNF594 ZNF595 ZNF596 ZNF597 ZNF599 ZNF600 ZNF605 ZNF606 ZNF607 ZNF610 ZNF611 ZNF613 ZNF614 ZNF615 ZNF616 ZNF618 ZNF619 ZNF620 ZNF621 ZNF623 ZNF624 ZNF625 ZNF626 ZNF627 ZNF628 ZNF629 ZNF630 ZNF639 ZNF641 ZNF646 ZNF648 ZNF649 ZNF652 ZNF653 ZNF654 ZNF655 ZNF66 ZNF660 ZNF662 ZNF664 ZNF665 ZNF667 ZNF668 ZNF669 ZNF671 ZNF672 ZNF674 ZNF675 ZNF676 ZNF677 ZNF678 ZNF679 ZNF680 ZNF681 ZNF682 ZNF683 ZNF684 ZNF687 ZNF688 ZNF689 ZNF69 ZNF691 ZNF692 ZNF695 ZNF696 ZNF697 ZNF699 ZNF7 ZNF70 ZNF700 ZNF701 ZNF705A ZNF705B ZNF705D ZNF705G ZNF707 ZNF708 ZNF709 ZNF71 ZNF710 ZNF711 ZNF713 ZNF714 ZNF716 ZNF717 ZNF721 ZNF724 ZNF726 ZNF728 ZNF729 ZNF730 ZNF732 ZNF736 ZNF737 ZNF74 ZNF740 ZNF746 ZNF747 ZNF749 ZNF75A ZNF75D ZNF76 ZNF763 ZNF764 ZNF765 ZNF766 ZNF768 ZNF77 ZNF770 ZNF771 ZNF772 ZNF773 ZNF774 ZNF775 ZNF776 ZNF777 ZNF778 ZNF780A ZNF780B ZNF782 ZNF783 ZNF784 ZNF785 ZNF786 ZNF787 ZNF789 ZNF79 ZNF790 ZNF791 ZNF792 ZNF793 ZNF799 ZNF80 ZNF800 ZNF805 ZNF808 ZNF81 ZNF813 ZNF814 ZNF816 ZNF823 ZNF827 ZNF829 ZNF83 ZNF831 ZNF835 ZNF836 ZNF837 ZNF84 ZNF841 ZNF844 ZNF845 ZNF846 ZNF85 ZNF850 ZNF852 ZNF853 ZNF860 ZNF865 ZNF875 ZNF878 ZNF879 ZNF880 ZNF891 ZNF90 ZNF91 ZNF92 ZNF93 ZNF98 ZNF99 ZSCAN1 ZSCAN10 ZSCAN12 ZSCAN16 ZSCAN18 ZSCAN2 ZSCAN20 ZSCAN21 ZSCAN22 ZSCAN23 ZSCAN25 ZSCAN29 ZSCAN30 ZSCAN31 ZSCAN32 ZSCAN4 ZSCAN5A ZSCAN5B ZSCAN5C ZSCAN9 ZXDA ZXDB ZXDC ZZZ3

Column: pone.0185409.s006.docx-0-Methyltransferase
Caption: Each row is a gene and their identity is listed in the Supplementary information (**S6 Data**)  Table of the selected genes by GenCard function.(DOCX)  Click here for additional data file
Genes (13): EED EHMT1 EHMT2 EZH2 NSD1 PRMT2 SETD3 SETD7 SETDB1 SMARCAD1 SUV39H2 WDR5 WDR77

Column: pone.0185409.s006.docx-0-Acetylase
Caption: Each row is a gene and their identity is listed in the Supplementary information (**S6 Data**)  Table of the selected genes by GenCard function.(DOCX)  Click here for additional data file
Genes (11): ACTL6A ATXN7L3 BRD8 HNF1A ING3 KAT7 KAT8 MSL3 RUVBL1 SUPT3H TADA3

Column: pone.0185409.s006.docx-0-Deacetylase
Caption: Each row is a gene and their identity is listed in the Supplementary information (**S6 Data**)  Table of the selected genes by GenCard function.(DOCX)  Click here for additional data file
Genes (7): HDAC2 HDAC8 ING2 MIER1 PHF12 SIRT2 SMARCAD1

Column: pone.0185409.s006.docx-0-Nucleosome_remodelling
Caption: Each row is a gene and their identity is listed in the Supplementary information (**S6 Data**)  Table of the selected genes by GenCard function.(DOCX)  Click here for additional data file
Genes (8): ACTL6A ARID2 BRD8 ING3 PBRM1 RUVBL1 SMARCAD1 SMARCE1

Column: pone.0185409.s006.docx-0-Repressive_complex
Caption: Each row is a gene and their identity is listed in the Supplementary information (**S6 Data**)  Table of the selected genes by GenCard function.(DOCX)  Click here for additional data file
Genes (11): BCOR CBX8 CDYL CTBP1 EED EHMT1 EZH2 HMG20B ING2 PHF12 TBL1XR1

Column: pone.0185409.s006.docx-0-Anion_binding; pone.0185409.s005.docx-0-Unnamed_1
Caption: Each row is a gene and their identity is listed in the Supplementary information (**S6 Data**)  Table of the selected genes by GenCard function.(DOCX)  Click here for additional data file
Genes (23): AK6 BLM CDK7 CDK8 ERCC2 ILF2 ING2 KDM1B PHF12 PMS1 PSMC3 RARA RUNX1 RUVBL1 SF1 SIRT2 SMARCAD1 TRIB3 TULP1 TULP3 UBE2B UBE2L3 XRCC6

Column: pone.0185409.s006.docx-0-DNA_repair
Caption: Each row is a gene and their identity is listed in the Supplementary information (**S6 Data**)  Table of the selected genes by GenCard function.(DOCX)  Click here for additional data file
Genes (13): ACTL6A AK6 BLM CDK7 ERCC2 EYA3 ILF2 ING3 PMS1 RBM14 RUVBL1 SMARCAD1 XRCC6

Column: pone.0185409.s006.docx-0-Transcription_factor
Caption: Each row is a gene and their identity is listed in the Supplementary information (**S6 Data**)  Table of the selected genes by GenCard function.(DOCX)  Click here for additional data file
Genes (6): HMGB3 HNF1A HSF4 MIER1 RARA RUNX1

Column: pone.0185409.s005.docx-0-Molecular_function
Caption: for redundancy between the four enriched sets, 69 genes were identified (Fig 1B and **S5 Data**)  Table of the selected genes by GO-term.(DOCX)  Click here for additional data file
Genes (12): CBX8 CDYL ING2 ING3 KAT8 LOXL2 MSL3 PHF8 TDRD3 WDR5 ZMYND11 ZMYND8

Column: pone.0185409.s005.docx-0-Biological_process
Caption: for redundancy between the four enriched sets, 69 genes were identified (Fig 1B and **S5 Data**)  Table of the selected genes by GO-term.(DOCX)  Click here for additional data file
Genes (31): ACTL6A ATXN7L3 BCOR BRD8 CBX8 CDYL CTBP1 EED EHMT1 EHMT2 EYA3 EZH2 HDAC2 HDAC8 HMG20B HMGB3 HNF1A HSF4 ING3 KAT7 KAT8 KDM1B KDM2B LOXL2 MED24 MIER1 MSL3 NSD1 PHF8 PRMT2 RBM14

Column: pone.0185409.s005.docx-0-Unnamed_3
Caption: for redundancy between the four enriched sets, 69 genes were identified (Fig 1B and **S5 Data**)  Table of the selected genes by GO-term.(DOCX)  Click here for additional data file
Genes (14): RUVBL1 SETD3 SETD7 SETDB1 SIRT2 SMARCAD1 SUPT3H SUV39H2 TADA3 TBL1XR1 TBL1Y UBE2B WDR5 ZMYND8

Column: pone.0185409.s005.docx-0-Reactome
Caption: for redundancy between the four enriched sets, 69 genes were identified (Fig 1B and **S5 Data**)  Table of the selected genes by GO-term.(DOCX)  Click here for additional data file
Genes (31): ACTL6A ARID2 ATXN7L3 BRD8 EED EHMT1 EHMT2 EZH2 HDAC2 HDAC8 HMG20B ING3 KAT7 KAT8 KDM1B KDM2B MSL3 NSD1 PBRM1 PHF8 RUVBL1 SETD3 SETD7 SETDB1 SMARCE1 SUPT3H SUV39H2 TADA3 TBL1XR1 WDR5 WDR77
